Gene lists read by software from the paper's tables and supplementary files (Rummagene). Names were converted to human gene symbols, whatever the organism studied; row order is not kept.

Genes (27): CFI, VTN, SERPINF2, ALDOA, PROC, C9, CFH, FGG, CD109, SERPINA3, TAGLN2, C4B, F9, PF4, SERPINA5, PPBP, PLG, APOA1, THBS1, A2M, FN1, VWF, SERPIND1, SERPINA4, FGA, TIMP1, KNG1
Column: fendo-12-658304.nxml--Unnamed_3
Caption: Kininogen-1 (KNG1) (p = 0.05), and Heparin cofactor 2 (SERPIND1) (p = 0.007) ( **Table 2**)  Proteins identified as being altered in COVID-19 disease categorized according to (A) platelet degranulation; (B) complement and coagulation cascades in non-COVID infected type 2 diabetes and control subjects at baselineEntrez Gene SymbolTAGLN2PPBPFGGFGATHBS1PF4VWFSERPINA3ALDOATIMP1PLGKNG1SERPINF2FN1CD109A2MSERPINA4APOA1CFIF9CFHC9VTNC4BSERPINA5SERPIND1PROC

Paper: PMC8267927
